Paper: PMC2815552
Source: Rummagene, which extracts columns of genes from supplementary tables. Genes are given as human symbols even where the study used another organism, and not in the table's order.

Column: bcr2458.nxml--Gene
Caption: that transformation of lymphoblasts by Epstein-Barr Virus (EBV) may have on their expression profile [**3**]  Comparison of differential allelic expression between breast and blood (fresh and transformed)BRCA1BRCA2C1qACCND3EMSYGPX1GPX4MLH3MTHFRNBS1TP53TRXR2
Genes (10): BRCA1 BRCA2 CCND3 EMSY GPX1 GPX4 MLH3 MTHFR TP53 TXNRD2
